Paper: PMC10618527
Gene lists read by software from the paper's tables and supplementary files (Rummagene). Names were converted to human gene symbols, whatever the organism studied; row order is not kept.

Column: 41389_2023_494_MOESM1_ESM.docx-0-Supplementary_Table_S1_Glycoproteomic_analysis_reveals_potential_substrates_of_B4GALT1_in_PLC5_cells_1
Caption: revealed 10 proteins with at least a 2-fold change in GSL-II binding (Supplementary Table **S1**)  Supplementary Table
Genes (10): CP, GDF15, INSR, ITGA6, ITGB1, KDELR1, KDELR2, LGALS3BP, SLC1A5, SLC39A14
